Paper: PMC8291452
Source: Rummagene, which extracts columns of genes from supplementary tables. Genes are given as human symbols even where the study used another organism, and not in the table's order.

Column: table_s4_nwz108.xlsx-工作表1-Gene
Caption: Click here for additional data file
Genes (295): GNL3, CLYBL, ZNF827, ZNF444, RALGPS2, GCN1, DOLPP1, SCIN, WDR12, POU6F2, IQGAP2, WNT7A, SMURF1, DNALI1, ATP6V1G3, STAB1, ATF7, ALMS1, TUBA1B, MICAL3, FRMD4B, DYSF, AFG2A, RNF144A, STAMBP, PDE3B, PRKCE, SCUBE1, ZNF592, PEX7, RBMS2, ZMYM4, TRABD, HSF5, SUMO3, TRPC6, CASS4, PNRC1, SORL1, SUPT3H, ARPC1A, KDM5A, PANX2, RPGRIP1L, GCNT7, MAL2, PGAP3, TRAPPC3L, MDM4, TCAP, GCH1, CCDC138, SREBF2, RNF185, NRXN1, SMG8, FSIP1, WWP2, ALX4, PATZ1, ACOT2, NEUROD2, PHF5A, BTN3A1, DOCK5, MARCHF11, CRAT, PLAAT2, LIMK2, ITPRID1, PDE1B, NCF4, ENTREP1, LMBR1L, MLLT3, MTMR4, UBE2G2, TEF, HMGA2, PARP1, RNF24, KPNA5, SHISA8, CTNNA3, ASTN2, DUS3L, CRTAC1, DPF3, BRMS1, ZNF517, GABBR2, PPP1R1B, WDR91, UQCC5, FAM124B, SENP1, ZFAND2A, FAM209B, SYT1, TMEM247, GAB2, CRIPT, SLC8A1, MAMDC2, GNL2, FLI1, CUL3, ATP6V0D2, ACVR1B, GCC2, RIT2, SMUG1, PAIP2B, PBRM1, EGR2, RNF43, ARL15, HEATR4, COQ8B, ATOX1, PNMT, TFAP2E, ATP6V1E2, HLA-DMB, SPAG16, RPL8, PCDH7, ICA1L, NKD1, GDPD1, LDHA, LIMS1, PCSK5, HYOU1, CNST, G3BP1, NBEAL1, SLC7A6OS, CALHM5, MAGI2, CCDC152, ZBTB49, CSF2RB, SLC4A1AP, SPTLC1, PRELID2, EGLN1, SPON1, MIIP, NQO1, PTPRD, MGAT1, ZNF34, PLCE1, CARF, CATSPERD, ABTB2, NFAT5, RSPH4A, PIK3C2B, IMPA1, ANO3, CHMP4C, DISC1, RAD51B, GLRA1, POU2AF2, CCSER1, MRTFA, TOX2, TEAD1, NF2, SEPTIN4, DUSP11, PAPPA, NT5DC2, BABAM2, KIAA0319L, FRAS1, IFNLR1, MFN2, SUPT7L, PAG1, SALL4, PRMT7, DHH, ACO2, SMPD3, HOXC4, DHRS7B, CHSY3, RHOQ, STARD3, FSAF1, SBNO2, ZBED8L, PRR22, PTPRK, OR10X1, NUDT6, ERICH3, CYP20A1, VPS13D, STK11, ZNF512, NDST4, RNF10, SLC25A25, C12orf56, RARB, PRR11, ITPKC, DMXL2, HOXC6, TLCD3A, RAB35, GALNT14, TBK1, OR10R2, EPAS1, SLC37A4, CADPS2, CNBD1, VPS53, ARHGAP21, ZNF385A, GBX1, PHACTR1, GABRA1, TPRKB, PHF19, RPL34, PIGF, COL4A4, CRB1, RFX7, PALLD, MOV10L1, TRAF1, SOCS5, BRD2, OSTC, SNIP1, DSCAML1, TENM2, ANGPTL1, GUCY1B1, POLR3H, GLT8D1, SOX6, ITSN1, TSC22D2, EFNA5, NCDN, FARS2, HIVEP2, SPCS1, RANGAP1, TMEM182, SENP2, ZC3H7B, VSX2, CENPM, RNF182, PTPN11, KCMF1, BCL2, EDAR, POU2AF3, WBP2NL, NEK4, FHIT, GALNT17, PTPA, BICDL1, KCNT2, HLA-DMA, RAPH1, TRIM37, PRDM13, AGAP3, ZUP1, TCF7L2, MOXD1, MLC1, PPM1K, L3MBTL2, PPM1E, TEX14, CDH18, RRAS2, ARHGAP42, ZNF638, NEK7, LGALS12

Column: table_s4_nwz108.xlsx-工作表1-Annotation_of_eQTLs
Caption: Click here for additional data file
Genes (203): SMURF1, NEK4, FSAF1, MLC1, PRDM11, RWDD1, VPS11, POU2AF2, PAIP2B, POC1A, RDH12, SLC12A4, TLCD3A, COL18A1, NT5DC2, ZNF251, C2orf81, BTN3A1, MEAF6, WDR91, KPNA5, TMEM116, TOX2, LDHA, ZNF592, ATL3, BRMS1, RSPH4A, PNMT, UBE2G2, PAPSS1, CD28, TRIM37, IL22RA1, SLC37A4, TUBA1C, RNF185, ABI2, TEX14, TUBGCP6, CARF, DOCK5, ENTREP1, MGAT1, PDXP, SMPD3, HOXC6, UBAC1, RHOQ, ZFAND2A, TPRKB, CYP2D7, CBX5, ALMS1, PANX2, RBX1, DDX19B, KCMF1, RFX7, KCTD9, CNR1, RBKS, GNRH1, TEX9, NQO1, LBR, KCTD12, CSF3, SELENOO, TRAF1, AGAP3, CSTF1, CPSF4, DNALI1, PRR11, PTPA, RBFA, ABTB2, SOX6, SLC4A1AP, SMC5, EFCAB11, ZNF638, UQCC5, PDE1B, RASSF2, NMB, ATP5MF, ANO3, CALHM6, RRAS2, CRIPT, SUPT3H, RTF2, MIIP, CFH, ACO2, GCN1, RAB31, WNT7A, ZFAND1, ZFYVE1, LGALS12, MDM4, ERBB2, RNF43, DUS3L, WDFY1, ALG2, IFNLR1, ZC3H11A, HSPA5, CRAT, FAM162B, GPR84, PRR22, FAM124B, POLR3H, NOB1, BICDL1, TRIM52, FASTKD1, AMY2A, CDRT15, IER5L, CFHR1, ESRP2, SNU13, EPAS1, TRPC6, MIGA1, RSPO1, PIGF, HLA-DOA, SLC7A6, SMG8, ADM2, ITPKC, RBMS2, PBRM1, GNL2, PIK3C2B, TMEM25, PPP1R1B, MOV10L1, RPL8, GPN1, TBK1, PMP2, GCC2, LRRN2, MAL2, ITSN1, PGAP3, GCH1, ACTMAP, DCAF4, TMEM247, SOCS5, ZBTB22, ARID3A, PALLD, CHSY3, BRD2, GPER1, CSDC2, ARHGAP42, SCUBE1, RPL34, PRMT7, NAGA, SBNO2, PHETA2, CRTAC1, MRM3, ICA1L, FAM209B, CCDC134, ACVR1B, RPGRIP1L, TEF, VSX2, POU2AF3, NAT8, HLA-DMB, SP7, BCL2, NKD1, RARB, MAMDC2, COQ8B, USP2, DHRS7B, ZNF34, CADPS2, HYOU1, STAMBP, PHF5A, DPF3, C12orf56, NAIF1, SFI1, CNPY4

Column: table_s6_nwz108.xlsx-工作表1-Gene
Caption: Click here for additional data file
Genes (349): GCC2, UBE2G2, NUDT6, FRAS1, VSX2, C2orf81, KCMF1, GALNT17, CNPY4, TEF, ZC3H11A, SBNO2, GPN1, BABAM2, PDE3B, MGAT1, WDR91, EGR2, SLC25A25, VPS53, RPL34, LBR, GDPD1, ZFAND1, CSF3, SUPT3H, NT5DC2, TOX2, CALHM5, SLC4A1AP, PCDH7, CPSF4, RTF2, TEAD1, ALX4, GUCY1B1, ABTB2, MICAL3, FRMD4B, G3BP1, SENP1, BRD2, ERICH3, NQO1, EFCAB11, NEK9, CSF2RB, ENTREP1, MAGI2, ZUP1, DHRS7B, ACOT1, TRABD, ACTMAP, GALNT14, SMG8, STAB1, RWDD1, RIT2, TFAP2E, DNALI1, TLCD3A, ASTN2, NOB1, ZMYM4, RPL8, CBX5, RARB, FSIP1, SNIP1, ATOX1, SUMO3, DCAF4, NAT8, LRRN2, TEX9, HLA-DOA, CNST, RAD51B, CDH18, SCUBE1, ERBB2, PEX7, CSTF1, ZFYVE1, MAMDC2, COL18A1, NCDN, TUBA1B, POU2AF3, FSAF1, KPNA5, RAB35, ATP6V0D2, CHSY3, HMGA2, GLT8D1, DOCK5, NBEAL1, CHMP4C, SPTLC1, TRIM37, POU6F2, KCTD9, BTN3A1, CRAT, DUSP11, GAB2, CCSER1, PAIP2B, CDRT15, MEAF6, MARCHF11, IL22RA1, ABI2, CARF, PIK3C2B, ATL3, CSDC2, ZNF7, VPS11, ANO3, GBX1, PARP1, MRTFA, TUBA1C, GABRA1, PGAP3, POU2AF2, PHETA2, SNU13, PAPPA, AMY2A, VPS13D, TUBGCP6, SLC12A4, DYSF, CYP20A1, STAMBP, NCF4, TBK1, CFH, PALLD, CCDC152, ZBTB22, AGAP3, RALGPS2, PNMT, FAM162B, RRAS2, PPM1E, ADSL, TSC22D2, CD28, NKD1, PNRC1, HOXC4, CCDC134, MTMR4, PDXP, PHF19, ATP5MF, PCSK5, SPON1, PRR11, RSPH4A, SOX6, OR10R2, ARHGAP42, SMURF1, HLA-DMA, PDE1B, ITPKC, PTPA, SHISA8, IER5L, CASS4, WNT7A, EFNA5, PAPSS1, NRXN1, FAM124B, ARL15, NUMBL, KDM5A, MLLT3, SORL1, SMPD3, HSPA5, GNL3, ESRP2, ZFAND2A, PLCE1, ZNF34, NDST4, CRTAC1, SMC5, ZBTB49, EHBP1L1, SELENOO, FHIT, ABCD4, TPRKB, RFX7, SMUG1, CNBD1, HOXC6, SUPT7L, SENP2, NMB, RNF182, ZNF512, PRDM11, DSCAML1, RNF10, ANGPTL1, CLYBL, SLC37A4, RBFA, PMP2, SCIN, RPGRIP1L, COL4A4, TCAP, CADPS2, NEK4, TMEM182, DMXL2, UQCC5, CFHR1, RBKS, SLC7A6OS, SP7, TRAF1, CTNNA3, SFI1, PHF5A, TMEM116, WWP2, PATZ1, SPAG16, RDH12, PTPRD, SEPTIN4, NFAT5, MLC1, ARID3A, MOXD1, PRKCE, HIVEP2, CALHM6, PRMT7, RANGAP1, PRELID2, FLI1, ZNF251, SLC10A5, HSF5, COX19, MOV10L1, RBMS2, AFG2A, NEUROD2, ZNF592, PTPRK, ICA1L, PANX2, RSPO1, ARPC1A, ZNF385A, ITSN1, RAPH1, USP2, ATP6V1G3, LDHA, SALL4, NAIF1, TOB2, PAG1, MCHR1, ARHGAP21, NAGA, TEX14, ADM2, GNL2, IFNLR1, DDX19B, C5, ALMS1, ACO2, CENPM, FASTKD1, RNF185, RAB31, NF2, TRIM52, SLC7A6, LIMS1, CCDC138, STARD3, GLYCTK, GPER1, TCF7L2, FARS2, SREBF2, CNR1, ZNF638, C12orf56, BCL2, IMPA1, BRMS1, SPCS1, TMEM25, GSDMB, ALG2, HLA-DMB, TRPC6, KIAA0319L, RASSF2, LIMK2, GNRH1, ZC3H7B, RNF43, POLR3H, MDM4, UBAC1, COQ8B, GCN1, BICDL1, PBRM1, CYP2D7, TENM2, MAL2, L3MBTL2, CRB1, MIGA1, LMBR1L, COX10, DESI1, WDFY1, GPR84, SYT1, MRM3, KCNT2, ITPRID1, CUL3, ZNF827, PRDM13, ATF7
